Paper: PMC3181932
Source: Rummagene, which extracts columns of genes from supplementary tables. Genes are given as human symbols even where the study used another organism, and not in the table's order.

Column: DialoguesClinNeurosci-11-405.nxml--Gene
Caption: List of meta-analytic studies of single nucleotide polymorphisms (SNPs) from candidate genes for tardive dyskinesia (TD), with the associated allele and odds ratio (OR) of the associationDRD2DRD3COMTHTR2ACYP2D6SOD2
Genes (6): CYP2D6, COMT, HTR2A, SOD2, DRD2, DRD3
